Paper: PMC2624573
Gene lists read by software from the paper's tables and supplementary files (Rummagene). Names were converted to human gene symbols, whatever the organism studied; row order is not kept.

Column: v1.xml-Table_2-Symbol
Genes (23): ACTN4, ATXN1, CELF1, CRIM1, CRLF3, CSH1, CSH2, CSHL1, CUX1, EIF3B, ETV6, HBZ, ITSN1, MACF1, MYH10, MYH11, PTBP2, RBPMS, RHOQ, ROR1, SMN1, TMEM131L, TNC

Column: v1.xml-Table_3-Symbol
Genes (25): A2ML1, ALDH1A3, APOBEC3A, CD24, CEACAM6, DSC2, EHF, GABRP, GPRC5A, IVL, KRT13, KRT23, KRT6B, LCN2, MAL, MAL2, RARRES1, SCEL, SERPINB13, SERPINB2, SERPINB7, SPRR1A, SPRR1B, SPRR3, TCN1
